Paper: PMC9523154
Gene lists read by software from the paper's tables and supplementary files (Rummagene). Names were converted to human gene symbols, whatever the organism studied; row order is not kept.

Column: Table_1.docx-0-Gene
Caption: with the same biallelic or biclonal translocations in the B-ALL and IDCS samples (see **Supplementary Figure 1**)  Click here for additional data file
Genes (20): PAX5, SDHA, CREBBP, ATRX, DOT1L, TMPRSS2, BCL10, MAP2K1, H3C1, SOX17, TET1, SLX4, MCL1, LRP1B, POLE, KDM5C, BTK, MYD88, SPTA1, CHEK2
